Source: Rummagene, which extracts columns of genes from supplementary tables. Genes are given as human symbols even where the study used another organism, and not in the table's order.

Genes (13): CSRNP1, ERFE, ERVW-1, GAPDH, GKAP1, GREM1, INPP4B, NCAM1, P2RX6, PTPRZ1, RAPGEFL1, SOX9, TOR4A
Column: 13287_2024_4026_MOESM5_ESM.docx-0-Gene

Genes (76): ACTA2, ADAM12, ADM, ADM2, ALPG, ALPL, ALPP, ANGPT4, ARK2C, ASAH2B, BMPER, CCBE1, CDC25C, CDH23, CEP55, COL14A1, COL1A1, COL1A2, COL3A1, COL6A1, COL6A2, COL6A3, CSRNP1, CTNNB1, CYFIP2, DPPA4, EAF2, ERFE, ERVW-1, FADS2, FBN2, FOXP3, GKAP1, GREM1, GRIA3, GRIP2, H2AC20, INPP4B, IRX6, KCNS2, KIF20A, LTK, MASP1, MKI67, MMP1, MPPED2, NCAM1, NCAM2, NFATC2, NLGN3, P2RX6, PAPPA, PRIM1, PSG5, PTGDR2, PTPRZ1, PTX3, RAPGEFL1, SGK3, SKA1, SLC15A2, SLC2A5, SLC8A2, SMIM43, SOX15, SOX9, ST6GALNAC5, ST8SIA2, STC2, TAGLN3, TNFRSF11B, TOR4A, TPPP, TRIM58, WIPF3, ZIC3
Column: 13287_2024_4026_MOESM6_ESM.xls-Exosomes_derived_from_adult_der-Table_S4_mRNA_progressively_differentially_expressed_between_fDPC-P0_tDPC-P0_and_tDPC-P3

Genes (128): ACTA2, ADAM12, ADM, ADM2, ALPG, ALPL, ALPP, ANGPT4, ANKRD13C, ARK2C, ASAH2B, ASB1, ASCC3, BMPER, BTG2, C1QTNF3, CA12, CCBE1, CD58, CDC25C, CDH23, CEBPZ, CEP55, CHMP3, CHRDL2, CISD2, COL14A1, COL1A1, COL1A2, COL3A1, COL6A1, COL6A2, COL6A3, CSRNP1, CTHRC1, CTNNB1, CYB5R4, CYFIP2, DPPA4, E2F6, EAF2, EEF1E1, ERFE, ERVW-1, FADS2, FBN2, FIZ1, FOXL2NB, FOXP3, GDF15, GDPD5, GKAP1, GNPTAB, GPSM3, GREM1, GRIA3, GRIP2, H2AC20, HHIPL1, INPP4B, IRX6, KCNG1, KCNMA1, KCNS2, KIF20A, LCTL, LOXL2, LRRC40, LTK, MASP1, MKI67, MMP1, MORN4, MPPED2, NAMPT, NCAM1, NCAM2, NFATC2, NINL, NLGN3, OFD1, P2RX6, PAPPA, PDP1, PECR, PEX3, PNPLA3, POLH, PPM1B, PRIM1, PSG5, PTGDR2, PTPRZ1, PTX3, RAPGEFL1, SCN8A, SETD1A, SGK3, SKA1, SLC15A2, SLC25A15, SLC25A44, SLC2A5, SLC8A2, SMIM43, SOX15, SOX9, SPOCD1, SSPN, ST6GALNAC5, ST8SIA2, STC2, STYK1, SUOX, TAGLN3, TASOR, TMPO, TNFRSF11B, TOR4A, TPPP, TRIM58, TSLIG3B, TUB, UCHL1, USP35, VCAN, WIPF3, ZIC3
Column: 13287_2024_4026_MOESM6_ESM.xls-Exosomes_derived_from_adult_der-Table_S2_148_overlapped_mRNA_differentially_expressed_between_fDPC-P0_tDPC-P0_and_tDPC-P3

Genes (77): ACTA2, ADAM12, ADM, ADM2, ALPG, ALPL, ALPP, ANGPT4, ARK2C, ASAH2B, BMPER, CCBE1, CDC25C, CDH23, CEP55, COL14A1, COL1A1, COL1A2, COL3A1, COL6A1, COL6A2, COL6A3, CSRNP1, CTNNB1, CYFIP2, DPPA4, EAF2, ERFE, ERVW-1, FADS2, FBN2, FOXP3, GKAP1, GREM1, GRIA3, GRIP2, H2AC20, INPP4B, IRX6, KCNS2, KIF20A, LTK, MASP1, MKI67, MMP1, MPPED2, NCAM1, NCAM2, NFATC2, NLGN3, P2RX6, PAPPA, PRIM1, PSG5, PTGDR2, PTPRZ1, PTX3, RAPGEFL1, SGK3, SKA1, SLC15A2, SLC2A5, SLC8A2, SMIM43, SOX15, SOX9, ST6GALNAC5, ST8SIA2, STC2, TAGLN3, TNFRSF11B, TOR4A, TPPP, TRIM58, VCAN, WIPF3, ZIC3
Column: 13287_2024_4026_MOESM6_ESM.xls-Sheet1-Table_S4_mRNA_progressively_differentially_expressed_between_fDPC-P0_tDPC-P0_and_tDPC-P3; 13287_2024_4026_MOESM8_ESM.xls-Exosomes_derived_from_adult_der-Table_S4_mRNA_progressively_differentially_expressed_between_fDPC-P0_tDPC-P0_and_tDPC-P3

Paper: PMC11559101
